Paper: PMC6479553
Source: Rummagene, which extracts columns of genes from supplementary tables. Genes are given as human symbols even where the study used another organism, and not in the table's order.

Column: ijms-20-01776.nxml--TRIM_Proteins_and_Chemoresistance_Pathways
Caption: different effects of chemoresistance depending on the p53 signalling pathway affected (Table 1 and **Table 2**)  Tripartite motif (TRIM) proteins described in the manuscript are listed based on their role in chemoresistance to specific drugs, in different types of cancer. The arrows indicate if that TRIM protein was found up- or downregulated. ccRCC: clear cell Renal Cell Carcinoma; TS: Tumour Sample; XE: Xenograph; HCT116: Colon carcinoma cell line, HEK293T: human embryonic kidneys that expresses a mutant version of the SV40 large T antigen; GC: Gastric Cancer; BC: Breast Cancer; MDA-MB-231: epithelial human breast cancer cell line; BT-474: human breast ductal; carcinoma HEK293: human embryonic kidney; Panc1: human pancreatic cancer cell line isolated from a pancreatic carcinoma of ductal cell origin; BxPc3: human pancreatic cancer cell line; HPDECs: primary cultures of normal human pancreatic duct epithelial cells; MCF-7: human breast adenocarcinoma cell line; T-47D: human breast ductal carcinoma derived from metastatic site; HBE: human bronchial epithelial; A549: adenocarcinomic human alveolar basal epithelial cells; H1299: human non-small cell lung carcinoma cell line; H460: human large cell lung cancer (lung: pleural effusion); H358: lung/bronchiole, derived from metastatic site: alveolus; H3255, H1975, H2228: human lung adenocarcinoma; CAPAN2: human pancreatic ductal adenocarcinoma cell line; PC: Pancreatic Cancer; NSCLC: non-small-cell lung carcinoma; hTERT-RPE: epithelial cells immortalized with hTERT; SK-BR-3: human breast cancer cell line isolated by the Memorial Sloan–Kettering Cancer Center; Hep-3B, SNU-449: human liver hepatocellular carcinoma; HL-7702: human normal liver cell line; OTSC: oral tongue squamous carcinoma; SCC25: human tongue squamous carcinoma cell line; EC: esophageal cancer; PCL: primary cultures of normal esophageal epithelial cells; Eca109: human esophageal carcinoma epithelial cellTRIM ProteinsTRIM8TRIM11TRIM24TRIM28TRIM29TRIM31TRIM32TRIM39TRIM59TRIM66TRIM14TRIM37
Genes (13): TRIM66 TRIM14 TRIM28 TRIM29 TRIM40 TRIM37 TRIM59 TRIM13 TRIM11 TRIM39 TRIM31 TRIM21 TRIM25

Column: ijms-20-01776.nxml--TRIM-Mediated_Chemoresistance_in_Cancers
Genes (12): TRIM37 TRIM8 TRIM31 TRIM66 TRIM39 TRIM14 TRIM28 TRIM59 TRIM29 TRIM24 TRIM11 TRIM32
